Gene lists read by software from the paper's tables and supplementary files (Rummagene). Names were converted to human gene symbols, whatever the organism studied; row order is not kept.

Genes (8): CD14 GAPDH GNLY GZMB LILRA2 TGFBI TYMP TYROBP
Column: CJGH2022-9541600.nxml--Gene_name
Caption: PBMCs of all HBV patient groups when compared to healthy subjects, as indicated in **Table 7**  List of the seven common genes identified by Venn-Diagram analysisCHB vs. healthyTYMPTYROBPCD14TGFBILILRA2GNLYGZMB

Genes (19): AIF1 CHD2 E2F1 E2F4 ELF1 ELK1 ETS1 HAGH IRF4 JUN MYBL2 NFE2 NFIC RAD21 SMIM5 TAL1 TANGO2 USF1 ZBTB7A
Column: CJGH2022-9541600.nxml--CHB_cirrhosis

Genes (18): CEBPB CHD2 CIRBP E2F1 ELF1 ETS1 JUNB MYC NFIC POU2F2 SMAD3 SPI1 STAT1 TAL1 TCF7L2 USF1 ZBTB7A ZFP36
Column: CJGH2022-9541600.nxml--Unnamed_4

Genes (7): CD14 GNLY GZMB LILRA2 TGFBI TYMP TYROBP
Column: CJGH2022-9541600.nxml--DEGs

Paper: PMC8901362
